Paper: PMC7223031
Source: Rummagene, which extracts columns of genes from supplementary tables. Genes are given as human symbols even where the study used another organism, and not in the table's order.

Column: v1.xml-TABLE_2-Cervical_Level
Genes (5): C3 C4A C5 C6 C7
